Paper: PMC11349688
Source: Rummagene, which extracts columns of genes from supplementary tables. Genes are given as human symbols even where the study used another organism, and not in the table's order.

Column: fgene-15-1448383.nxml-TABLE_4-Gene
Genes (7): ANKRD11, CDK13, DSP, MAP2K2, PLD1, PNKP, TMEM67

Column: Table1.DOCX-1-Gene
Genes (5): ATIC, CEP290, CUL3, PDHA1, TCTN3
